Gene lists read by software from the paper's tables and supplementary files (Rummagene). Names were converted to human gene symbols, whatever the organism studied; row order is not kept.

Genes (14): ADAM10 AKT1 BMPR2 BTF3 COPS3 CTNNB1 CUL3 DDR1 EGFR EPCAM ITGAV NOTCH1 PLCG1 RAB14
Column: fcell-10-1078096.nxml--Unnamed_1
Caption: as promote implantation processes (BMPR2, BTF3, COPS3, PLCG1, RAB14, ADAM10, CUL3, ITGAV and AKT1) (**Table 1**)  Hormonal regulation of endometrial sEV proteome reprograms composition to support trophectoderm cell function and implantationADAM10AKT1BMPR2BTF3COPS3CTNNB1CUL3DDR1EGFREPCAMITGAVNOTCH1PLCG1RAB14

Paper: PMC9813391 (part 4 of 4)
